Source: Rummagene, which extracts columns of genes from supplementary tables. Genes are given as human symbols even where the study used another organism, and not in the table's order.

Genes (1553): SESTD1, KLHL42, NOM1, CNN3, WDR82, HADH, ARPC1A, B4GALT6, COG3, KMT2A, APOOL, APPBP2, MYH10, MKNK2, PI15, PPP3CA, CDC25A, PHF20L1, CNOT6, FAR1, BIVM, ZNF280D, DKK3, AGTPBP1, TRIAP1, PRRC2C, ZBTB38, MYO9A, GK5, MFAP3L, ZNF697, NOTCH2NLA, LRCH2, IRS1, LCP1, ATRNL1, OXSR1, PPP2R5C, MAPK9, ULK3, CSRP1, MEX3B, AGK, ZSCAN25, SSH2, SNAPC1, KIF1B, DDX19A, PCF11, CTH, CSDE1, RAB33B, LARP4, FAM107B, TAPBP, HELZ, MARCHF1, HEXB, TP53, SYNGAP1, RFXAP, C5orf22, SNX13, ANGEL2, C18orf21, MPZL1, CD200R1, SEC23A, RGS5, FOXO3, SRSF2, SLC16A9, ZDHHC21, TRIOBP, KANK2, DENND11, CAMK1D, ZNF605, LNPEP, THEM4, DOCK5, WIPI2, BTAF1, RPS23, PURB, GDE1, PGM2L1, ZFHX3, CREB3L2, ATXN3, PISD, THUMPD1, TBC1D22B, CDC25B, CRTC2, ADAM22, STS, MMP2, UBP1, B3GNT2, PARG, ZC3H4, LRIG3, PALS2, SMC2, TGDS, FOXJ3, COPRS, FAM8A1, STAT2, RBPMS2, MAPK14, PTBP3, METTL15, MXD4, RTL6, SEMA6D, DENND6A, ANKS1A, CRACD, HNRNPA2B1, DGCR2, RCAN1, CEP170B, BNIP2, ZNF529, MMGT1, FBXL17, PDPK1, ITSN1, OSTM1, PRKACB, GLCE, DHX38, MCPH1, EBF1, PPIP5K1, PANX2, PDGFC, PLCXD3, ACTR3, AP1S2, BTN3A2, PDPR, SYNE3, CEP63, ZNF12, ARK2N, STAU2, SPRED1, SCAP, BTBD9, SFXN5, ZNF707, PLCB4, GREM1, EP400, CPEB3, ZNF81, PPA1, RHOBTB2, PAPSS2, GOLGA3, TIMM10B, ENOSF1, NBEAL1, ADAM10, ATMIN, AAGAB, C6orf136, ZBTB21, MACO1, FTO, TAB3, BCL11A, MEAF6, GINM1, ZNF22, ATP5MF, CACYBP, VPS53, PLEKHA7, RPL31, ZMYND11, CALD1, FSD1L, HERC3, VPS13B, PHLPP1, IQSEC1, LPIN3, GOLPH3L, CAPN2, PCGF5, NID1, PSMA7, KLHL8, TTLL4, COL18A1, OSBP2, ADCY6, HERC4, IL1RAP, ST6GAL1, SLC5A3, APAF1, NSF, JCAD, DSC2, OSBPL6, MYEF2, RNF213, PATZ1, BCOR, DPY19L1, OCRL, RWDD2B, DPY19L3, MBTD1, FOXP2, EIF1, DAB2, LMBRD2, TRAF5, UBE2G1, ST8SIA6, PABIR1, CIAPIN1, ANKRD34A, CPNE8, PSMC2, COMMD3, CASD1, NUS1, DPF2, IQGAP2, MEF2A, KLHL24, TMEM243, DNAJC27, RNF170, PHF19, ZNF280C, NFYB, RNF144B, MAFG, LATS2, TSTD2, TOX3, IREB2, EZH1, ACOX1, ERGIC1, ATP6V1C1, CPEB1, ZNF664, CCDC120, KDM4C, ZPR1, MCM8, METTL21A, FAM110C, EPHB2, SRXN1, H6PD, TET1, FRAT1, NF1, TUBA1B, TFEC, NPAT, KLF15, RNGTT, CFL2, ITGB1, MRPL57, CPSF6, RFC3, DUSP16, PTGS2, COPB2, NDRG3, ALAS1, NDFIP2, RAB5A, UBE2G2, ZNF623, CYP8B1, PIK3R2, GRHL2, NFIX, DEGS1, G3BP2, LARP1B, ACTN4, ZNF397, SMARCE1, GON7, TRAPPC13, DMXL2, PRDM2, SUSD3, PRSS23, GPD2, IGFBP4, GALNT1, GPBP1, TTC3, RICTOR, CSGALNACT1, CYP2U1, DAB2IP, TRPS1, GNB1, ZBTB41, DTL, KDELR2, YBX1, TYW3, LAMP1, ZNF718, MKRN3, MLX, KLHL28, TANK, KPNA5, BCL11B, PIK3CB, MTMR3, ZNF527, NFIB, PHF20, ZMYM3, NT5DC1, NEDD4, ESS2, GPRC5A, TRAPPC6B, AK4, ZNF564, NKX6-1, RAPGEF6, NPNT, C1GALT1C1, SERP1, GOLT1B, RSBN1, MSI2, GMPR2, CCZ1B, RNF138, DCAF8, SYNJ2BP, CNST, ZHX2, SEC14L1, EHBP1, DIAPH3, GCLC, MTX3, ZNF264, APBB2, NUP62CL, ABHD13, CYBRD1, EPC2, MOSPD2, HAUS5, DARS1, DIDO1, EMC2, RUMY1, ADH5, EFCAB14, DPH3, GNB4, RAB5B, UBLCP1, RBAK, BACH2, RLIG1, KPNA4, SOAT1, DVL3, RUNX1, SLC4A7, TECPR2, ZNF470, ATP13A3, CYP24A1, SUPT7L, PRKAA1, ZHX3, CCL22, ZNF510, TRAM1, SELENOW, SHISA9, PAPPA, SHANK2, CMTM6, HDLBP, DLD, TTC39C, PIK3AP1, MRTFB, KDM5A, MB21D2, CDC14A, QNG1, ZDHHC23, TTPAL, SLC7A6, SLC60A2, WDR48, IRF2BPL, LPGAT1, SH3YL1, SLC35F5, ATP2B1, GCNT1, XIAP, RPL37, GGA2, ELOVL7, MED4, EEIG2, ZNF571, THAP6, SLC38A1, SPHK2, PLPP6, PPFIBP1, HGF, GARRE1, STX3, EDA2R, KATNAL1, MITF, CDC7, ZNF197, TMEM254, KIF2A, OR51E2, MARCHF5, BARD1, POU3F2, SGMS2, CHML, STAM2, ATP2A3, RPL22L1, SETD5, KIF5C, ZNF813, PHIP, GAB2, FOXN2, NPAS2, MAPK8IP3, ZNF185, NUMB, KRT80, TNRC6B, SLC25A15, SLC25A5, P4HA3, YTHDF2, HSDL1, C8orf58, TP53INP1, ZDHHC18, ANXA7, MALT1, TRIM36, EPM2AIP1, MTMR12, ATF5, CENPH, CDH2, UBTD1, TIMP3, FAM111A, PITPNA, PRPS2, IGF2, SPAST, MPZL2, MED13, GLS2, TAF4B, NCK1, SLC46A3, B3GALT6, STK24, EDIL3, VIM, ANO4, BRMS1L, CTTNBP2NL, EPHA5, MOB1B, KCTD20, CASP7, MSANTD7, SAMD12, CDKN1B, NUP58, LONRF1, DYRK2, SPG11, REPS1, RNF19A, MAP1LC3B, MAL2, ST7, MIEF1, SUPT16H, FERRY3, GRHL1, RGMB, SUV39H1, PEX12, MEGF9, LCOR, DCUN1D1, TRUB1, FANCD2, HMGB1, ATG7, CRYBG1, KCTD3, BAIAP3, DRP2, SPATS2L, HUS1, TTC5, SF1, RGL1, YIPF2, ATP8B2, ZIC5, ATP1B2, DEPTOR, SEPTIN8, IL6ST, UBL3, SMAD3, SPRED2, CCND2, CDC50A, PHC3, SCFD1, SEPTIN2, PCYOX1L, INF2, ACBD3, MYLIP, MLH1, NCOA7, ERBB4, F2R, ZFAND5, FUT8, TNRC6A, THAP9, EXT1, TLCD4, ESYT1, TRMT13, HMGA2, HPS4, GOLGA2, MEMO1, CYB5B, GPATCH2L, RFK, SENP6, TMTC4, STARD3NL, KANSL1, ZNF236, WDR44, SEC22A, ARHGAP35, MDGA2, ADIPOR2, DGCR8, HASPIN, XRCC3, MACROD2, ABHD2, NFXL1, LONP2, SOCS4, C15orf40, GNG12, BCLAF1, PLEKHA5, EEA1, COQ10B, CAT, TRMT6, SLC25A32, SLC35B4, CHN1, SPTLC1, AFG2A, HSDL2, MTMR6, NNT, AREL1, LSM1, ZNF439, DNAJC24, PHKA1, SDC2, RAB8A, BNIP3L, TAOK1, SRSF8, BMPR1A, BRD10, VPS36, CAND1, TLE1, PTCH1, ATRN, NOLC1, DENND2D, REV1, PLAG1, GOLM2, SACS, IRF2BP2, NRBP2, RASSF8, DCAF16, PHACTR2, EDNRA, PPP3CB, FBN1, SERPINB9, CRIPT, ZC3H11A, NIBAN1, PHF5A, SOCS6, IKZF2, RERE, CPM, GLS, HS6ST3, RAVER2, DIXDC1, BRCA2, KAT6B, MTRR, MEN1, BCL2L2, BPNT2, UNKL, KIF20B, HNRNPA0, ZSCAN12, ANKRD50, NADK2, TBC1D23, SIRPA, HSD17B12, LPIN1, EIF1AD, COL4A1, STARD13, ATOSA, NAV1, RORC, SPRY4, DHX8, APOL1, WDR6, LAMP3, SEC23IP, OTULIN, OSTC, APMAP, NOL4L, THAP1, TBC1D9, PERP, PTPN2, CD2AP, MKLN1, PCBD2, CD59, GPALPP1, STRBP, HOXA10, BRCC3, PPP1R8, MIER1, KIF13A, CNN2, SMARCD1, CYB5R3, EID1, ARPC5, PCNX4, FNDC1, SEMA3D, C1orf216, TOMM5, ERI1, ZFC3H1, SSR1, ZDBF2, CEP170, NTM, SYS1, ZBTB11, C1orf21, SIGMAR1, SPC25, SLC39A1, ZNF549, NPTX1, ZNF652, STC2, TSPAN14, USP38, ZNF585A, RB1CC1, CPNE3, ONECUT2, INO80D, KTI12, TLE3, PJA1, SPTLC2, UFM1, CYB561D1, MYO6, TBC1D2B, EHD3, MPV17, CLDN12, EYA4, OVOL1, DEPDC5, NUDT21, SLC49A4, TNKS, OSGIN2, FBXO3, TBC1D5, SLC7A1, COQ5, PAX3, UBE2A, ADAT2, NAA15, RPAP2, EIF1AX, UBN2, ITM2B, CHD7, TMEM97, HOXA13, RCBTB1, PHLPP2, GATA3, CEMIP, DCP2, ZNF850, TNFRSF19, MAP2K1, DCBLD2, MOCS3, NDUFAF8, CADM1, ZMAT2, ARHGEF12, CERS5, CAV2, IMPA1, NFKBIZ, HSPA13, FUT4, SPIN3, PEA15, SLC35A3, AP4S1, TCF3, C21orf91, UBE3C, STRN, ASAP2, LHFPL2, FNDC3A, KLHL26, FAM168B, MAP4K4, GPHN, SLC41A1, ARF4, MSANTD4, PPP1R3B, PRUNE2, GNA12, JOSD1, ERG, ZNF766, DCAF1, PDCD11, ASF1A, SLC7A2, JAZF1, SDC3, CAP1, BACH1, FNBP4, TAF2, GDAP2, ANKRD46, PLEKHA1, IFNAR1, RBM25, BMERB1, STX7, IRF8, C5orf15, RHOT1, RAB11FIP1, NECTIN4, TRIM44, DCAF11, GFRA1, PMVK, ACTR10, SH3BGRL2, S100PBP, RCOR3, GNAI1, TSC22D1, DSTYK, UBA6, MEX3A, HAS2, FGF2, TADA1, H2AJ, GAN, MCFD2, ADO, GRAMD4, HNRNPA3, GGA3, SEMA3A, KRAS, AKIRIN1, TRIM14, PCDH10, SCAF8, EBF3, CHMP5, SLC71A2, SKA2, KLK2, CTDP1, MTMR1, SERPINE1, TMTC3, HSP90AA1, ENPP4, XPNPEP3, ACADM, GFPT1, PHLDB2, MME, PYURF, IPO8, ZNF138, GABPA, SYNPO, NKRF, TSHZ1, SEPTIN11, PM20D2, ZMPSTE24, LRP6, PTPMT1, BIRC6, LRRC58, PAQR8, EIF4A2, MAGI2, RAB10, PPARA, CCDC82, NAIF1, HTT, PTAR1, MR1, DNAJC5B, XPO1, ARFGEF2, UBE4A, VMA21, LPP, ABRACL, UGDH, ZNF468, RAB11FIP2, TLCD3A, KPNA1, PPP1R9B, ZBED6, BCAT1, ERI2, TAF5L, GCH1, STC1, MMADHC, RIMKLB, AHR, AFF1, DAG1, CLOCK, FRMD6, PMEPA1, RPS6KA3, NBPF3, PCDHB13, ARPP19, RBL2, ZFP1, BMP2K, ZNF284, TEAD3, DAZL, TMEM45B, TRA2B, TOR2A, SLC11A2, GOLGA8B, RAPH1, PPP1CB, NEIL3, ANKRD26, ESR1, RANBP6, IPMK, FYCO1, SNAP29, SHC1, ABTB3, HMCN1, PPP3R1, LDLRAD4, RAP2A, PRR5L, DENND2B, ZBTB46, ACACA, GALNT7, ISOC1, ELOVL2, RLIM, PELI2, MYO5A, ZNF202, ZNF141, FAABTP, NEUROD1, MOCS2, JRK, SEMA3C, GCLM, FBXO45, SUZ12, STK35, ZNF140, DBT, BTBD7, PGR, TXNL1, WDR7, ZNF273, RAP2B, ASH1L, AEN, AP1AR, PPIE, CAST, NFAT5, TRMT10A, CBFA2T2, TBC1D12, RBFOX1, ATP2B4, SLC7A11, WDR26, KHK, POMT2, AICDA, EPG5, PBX1, PPP1R12B, COL11A1, MIER3, SERPINA1, VAMP2, MMP1, STK17A, TMEFF1, MAN1A1, ZFYVE16, BTBD3, ERH, MGA, DOCK9, HS6ST2, PRMT2, PXN, ITGA2, PPM1A, PPP6R3, TXLNG, PLEKHB2, TWSG1, PLEKHF2, PANK1, HACE1, GUCY1B1, HSPA4L, SNX24, ESCO1, NAAA, SUN2, RALBP1, PRUNE1, RPA1, GABPB2, LRP11, KBTBD7, AGFG1, BCL2L13, AP3D1, GALNT13, RC3H1, ATP11C, UBE2B, KLF6, ENAH, C3orf38, ZNF646, ASAP1, ARL4C, MECP2, STK17B, TNFSF10, SLC44A1, GCC1, WDFY3, CREBRF, P2RY1, ATXN10, KCTD12, ZDHHC2, PPTC7, MRS2, MAPK1, CPLX2, HPRT1, INTS2, FOXP1, FNDC3B, LONRF2, FBXL3, WASHC4, CRISPLD2, SEC24A, TRIM2, HEG1, USF3, STK38L, PPM1E, ACTG1, ZNF780B, RAN, GTF3C4, CKAP2, YPEL2, SGMS1, MBLAC2, CEP44, TPM1, EPB41, ELAVL2, SETD7, SRSF1, FOXN3, MGAT4A, DNAJB14, LEF1, SLC2A6, VCPKMT, RAB11A, SMAD2, CUX1, PRKRA, JMY, ORC4, MIMS2, SYNJ1, ACVR2A, ACVR2B, SAMD8, UBXN8, LARP4B, MAGT1, AKT3, PRR15L, DGKE, POLR3B, ASCC3, CHRAC1, MYCBP2, LSM14A, PFN1, ATP1B1, PLAGL2, SH3BP5, PIGN, S1PR1, SLC15A2, ORMDL1, FBXL12, MATCAP2, ATXN7L1, DSEL, ARRDC4, PBRM1, DHFR, NUFIP2, UQCC6, SEMA4B, PLCXD2, NR2C1, TBL1X, CASP3, ADAMTS20, USP15, OAS3, EMP1, FNIP1, TTL, IFT81, CROT, TXNRD1, SORBS3, DMXL1, SLC41A2, CCNH, ADAM19, NR3C2, TRDMT1, BTBD10, DACH1, PDE3B, RUNX2, CAP2, DPP8, ELOVL4, TMEM192, B3GALNT1, NRXN3, PTGFRN, IGFBP7, HDAC2, HOXD11, EIF5, TBC1D20, SLC6A15, YTHDF3, CACTIN, KDR, CEP135, VCL, SLAMF7, PCIF1, POGLUT3, RAB7A, TNIK, PDS5A, RTN4, TCAIM, PKN2, PGAM1, MRPL35, HMG20A, TOGARAM1, ZNF182, ANGEL1, PHLDA1, FAM117B, TNRC6C, RAB31, AGPAT5, VWA8, PYGO2, DMD, H2AZ1, VKORC1, MAP1B, CASP2, PRP4K, ITGAV, CHMP7, MPV17L, GOLT1A, AFDN, BLOC1S6, IKZF1, DICER1, PPP1R15B, EAPP, MERTK, MED1, SVIP, ABCA1, CXCL2, ARL4D, MND1, RP2, CD46, TCF4, RHOBTB3, HAUS2, PARP14, FNIP2, MAP3K2, OLR1, PRICKLE2, SNX29, DENND5B, NFASC, GLI3, IPPK, TSEN15, VPS13D, USO1, MACIR, RDH14, TMEM47, ZNF608, UNC119, SH3GLB1, STAU1, MRPL50, CCN3, PDE4DIP, PEX13, VAPA, TMEM248, LTAP1, RPL39, TASOR, CCZ1, ATP9A, EAF1, CRTC3, NSD1, RPSA, STK40, GPR137C, OTUD4, ACVR1B, TBC1D14, RAD23B, RTL8B, KLHL7, CPOX, MINDY2, PPP2R2C, PPP1R11, AHCYL1, HPGD, LIMS1, KCTD11, CLCN3, PSMG2, GYG1, PNP, PDCD6, RASGRP1, NAA11, WSB1, AGPAT4, TET2, TUT7, BMPR2, IRAK4, OSBPL10, ROBO2, SFMBT1, CD109, POLE4, NUDT12, VHL, TSC1, EPB41L1, SGTB, ELOVL5, FHIP1A, SEC22B, ICE1, ZNF275, SAMD4A, GTPBP10, SPART, NIPSNAP2, PTHLH, VAPB, SMAD4, RHOQ, XRCC5, RNF125, UBE2V1, SPRING1, HMGN4, FAM133A, SRPK1, JPH3, ZNF207, LIFR, CLASP1, SPATA18, PSD3, NHLRC2, SF3A3, LRPPRC, CEBPA, NLGN1, EEPD1, SORBS2, SP1, KBTBD6, SLC2A13, CENPQ, FBXO28, ANP32A, TGOLN2, MEX3C, PJA2, CABIN1, TEX15, ETS1, ROCK1, ZNF221, ZNF37A, ACER3, NBEA, SPECC1L, EIF2AK2, CCNJ, DCTN4, PAFAH1B2, SSR3, CSRNP3, NUCKS1, STAMBP, CMTM4, CCDC186, CREB1, TRMT5, HIF1AN, H1-0, ATL3, NRIP1, NKAPD1, METAP1, DEPDC1, CIPC, POLM, LANCL3, ADRA2A, SMC6, NPR3, KIAA0232, MMS22L, PIP5K1A, SPG21, CDIN1, RNH1, TNPO1, MON2, PARPBP, SLC15A4, LITAF, UBR2, ADI1, UBQLN4, ZNF544, UBE2N, ZNF823, ANKRD27, DUSP9, SPOCK1, PTPRJ, ATXN7L3B, RBFOX2, LMLN, MTURN, TRIM33, CADPS, BUB3, ALG10B, PRKAA2, GLB1, RAB2A, SLC1A3, PRPF3, ZYG11B, MIDEAS, GFOD1, RAI14, SEC24C, UBXN2A, LLPH, AEBP2, HOXC5, GPATCH2, MFSD6, TPM4, IKBIP, ANGPTL6, SPSB4, FAM13B, FBXO33, GUCY1A1, COMMD3-BMI1, TMEM38B, SCAF11, ABAT, ZNF320, RAD50, SLC25A46, ZSCAN22, PPCS, HIPK1, MAST4, ERCC6L2, TNFRSF10B, RCOR1, PBX3, SNX17, CCDC170, FLVCR2, NEDD4L, MCCC2, PEAK1, NDST3, EFR3A, MTDH, LACC1, SMG8, PUS7L, KLF7, ENOX2, G2E3, ERBB3, CLGN, ZNF789, YOD1, TFF3, TUBB6, NFIA, GAS6, PHTF2, GPBP1L1, IQSEC2, GMPS, ARHGAP19, GXYLT1, C2orf68, NIPA1, TOR1B, TET3, IVNS1ABP, ERLIN1, FLRT3, FBXW2, TENM1, ZKSCAN8, PHAF1, METAP2, NAV3, TIAM1, PEDS1-UBE2V1, POFUT1, AZIN1, FAM222B, UST, VOPP1, UBL4A, NDUFB6, PLIN3, EIF2S1, RER1, PHACTR4, AMMECR1, PTGR3, TATDN2, ZFP14, SBNO1, RYBP, NOTCH2, BID, UGCG, TMEM263, HECA, CUL5, NKTR, H2BC4, COL6A1, MTAP, NOVA2, ZC3H6, SMCHD1, PID1, CDK6, PTPRD, TRIO, MTPN, MYH11, SLF1, ASB9, DHX33, TAOK3, ZNF649, WNT5A, MAGEH1, RAB3GAP2, XRN1, P2RY2, XPR1, UBE2D1, NKX3-2, PIGT, ZNF525, ZNF695, TCEA1
Column: Table_3.XLSX-miR-190a-geneID
Caption: 3B, correlated with EMT (Figure 4A) and had a conservative target binding to NR2F1-AS1 (**Supplementary Table 3**)  Click here for additional data file

Genes (1549): PEX12, CCDC170, GOLM2, FAM133A, NLGN1, SLC35F5, PMVK, ARPP19, KIF13A, TMEM243, MMP2, SLC39A1, EEIG2, ELAVL2, EIF2S1, SUN2, CBFA2T2, WNT5A, RGMB, P2RY2, OSBPL10, CDIN1, HUS1, TUT7, RAD23B, HERC4, VPS36, ZNF280D, NUMB, MED1, RSBN1, SH3YL1, TBC1D20, TYW3, CEP170, RAD50, NFIX, NDUFAF8, COL6A1, SERPINB9, PUS7L, FAM8A1, INTS2, EIF5, CSRP1, TTC5, GUCY1B1, BCL11A, PRDM2, IFNAR1, CMTM4, DENND6A, YTHDF3, NKTR, PPM1E, RCAN1, SNAPC1, DLD, F2R, ACTR3, GLS, ZDBF2, CEP170B, HS6ST2, ZNF284, JCAD, KTI12, CDH2, ZFP1, CHN1, SSR1, PCYOX1L, HECA, EBF1, SLC41A1, BRMS1L, WDR7, TMEM254, HPGD, RGS5, LCOR, TSTD2, C5orf22, ADH5, CRTC3, LRP11, MAPK1, FBXL17, ZNF185, ZMPSTE24, NUDT12, APMAP, S1PR1, ANKS1A, ZFAND5, DAB2, ITGA2, C6orf136, NCOA7, PPIP5K1, CCNJ, EIF4A2, SGMS1, POMT2, PNP, FOXN2, SGTB, ERI1, ETS1, PAQR8, NADK2, TNFRSF10B, RFC3, CADPS, TP53INP1, THUMPD1, CKAP2, SLC16A9, CHML, ASB9, PHLDA1, RNF125, PDPK1, B3GNT2, FBXL12, BMPR1A, NCK1, C3orf38, ITGAV, TTPAL, BLOC1S6, ELOVL2, PRICKLE2, DCTN4, PMEPA1, STK40, SENP6, MEN1, NSF, SLC44A1, ZSCAN25, OCRL, C8orf58, NUP62CL, PTPN2, REPS1, ADIPOR2, UBE2D1, MACO1, COL11A1, SLC2A6, CLASP1, FAM107B, DNAJC5B, TRIM44, TRA2B, TMTC4, SPTLC2, AEBP2, DCBLD2, TNFSF10, FTO, PPP1R11, PLAG1, MYO6, SELENOW, SOCS4, MAST4, SERPINA1, ARK2N, CYP8B1, ADAM22, SPATS2L, AICDA, AK4, IPMK, OVOL1, NRBP2, NPAS2, GXYLT1, GPHN, ANO4, HDLBP, KANSL1, CD59, YOD1, SERPINE1, RAPH1, ZNF529, H6PD, CSGALNACT1, MATCAP2, VMA21, BTN3A2, GATA3, LRPPRC, MAGT1, NAV3, GGA3, ZNF397, SPC25, DPF2, ZNF649, RPL37, IKBIP, TNPO1, HMCN1, ASH1L, RBPMS2, ANGPTL6, PTGFRN, TRIM36, BTBD3, SVIP, QNG1, EDNRA, KLF7, BCL11B, S100PBP, BID, ATP11C, C2orf68, MEX3C, KCTD20, JOSD1, NPTX1, MIER3, UBE2G1, ASF1A, CCDC82, TRAPPC13, CD46, ZNF197, TOX3, SLC25A5, PATZ1, SRSF1, PPP3R1, MB21D2, MBTD1, ZDHHC2, RNF138, FRAT1, PHIP, ATP9A, OSBPL6, RBL2, DIXDC1, CEMIP, ATF5, AFG2A, UBR2, SLC7A6, ONECUT2, RNGTT, NIPSNAP2, RPS6KA3, FOXO3, TBC1D12, RIMKLB, TUBA1B, HNRNPA0, PAFAH1B2, IL1RAP, GNB1, HOXD11, SNX29, THEM4, H2AZ1, TLE1, RICTOR, NR2C1, GRAMD4, NFAT5, MED4, RB1CC1, NBPF11, CRISPLD2, MFAP3L, ZNF664, MOSPD2, MAPK9, VWA8, GON7, PYURF, KLHL28, BCL2L2, SLAMF7, HMGA2, PDGFC, DPP8, GK5, PURB, FBXO33, APOOL, STK24, PRKRA, UST, MTRR, TAPBP, RYBP, SF1, ANKRD26, AGK, MPV17, VAPB, LSM14A, KDR, UBXN2A, NEDD4L, ESYT1, C1orf216, PTPRD, TET1, ZNF652, PDCD11, TOR1B, ZNF697, ADAT2, MIER1, LONRF1, TRDMT1, PRR5L, PLCXD3, SP1, ST6GAL1, ZDHHC21, NKX3-2, GABPA, RP2, TP53, IL6ST, ASCC3, ANKRD46, LIMS1, NPNT, H2AJ, LANCL3, ZBTB41, ANGEL1, SMAD3, ACTN4, POFUT1, MMGT1, PDE4DIP, PGR, ZIC5, HMGN4, ADAM19, PPP1R9B, TRAM1, RCOR3, EAF1, P4HA3, SPRING1, MAFG, BIVM, NKRF, MKRN3, YTHDF2, ORMDL1, NR3C2, DHX38, FSD1L, DOCK9, DMD, RPA1, MYEF2, MAPK14, RAB7A, LARP4B, LMBRD2, ERH, KLK2, BNIP3L, ZNF439, SEC14L1, GPATCH2L, ASAP2, GLB1, NHLRC2, CAND1, MYO5A, FHIP1A, VAPA, ATP6V1C1, PTBP3, FUT8, TMEM263, OLR1, BRCA2, ZNF207, CFL2, DUSP16, UGDH, FAM222B, GREM1, ABCA1, ZBED6, TBC1D5, CYB561D1, NUP58, BCOR, ABTB3, RLIM, NPAT, MTMR1, DARS1, ANKRD34A, MEGF9, MLH1, PERP, TSPAN14, UBL3, TNRC6C, ACVR2A, MRPL35, CTH, NOL4L, TRAF5, TAF2, EEA1, ZNF571, HGF, DSEL, FNIP2, HPRT1, MCFD2, PHACTR4, CAMK1D, RERE, PID1, SMARCD1, PTCH1, LDLRAD4, NUS1, ZNF22, MEX3B, PHLPP1, AGPAT4, ERLIN1, TRIM2, BUB3, INF2, HMGB1, STS, MRTFB, SLC2A13, INO80D, KCTD12, CAST, NRIP1, ATP13A3, SFXN5, NBPF14, PARG, COPB2, GTF3C4, MOCS2, MAN1A1, MECP2, PPA1, PIK3AP1, CSDE1, DKK3, HAUS2, HELZ, HIF1AN, SESTD1, RPL39, GABPB2, WDR6, MEF2A, RPL22L1, KLHL7, SAMD4A, PIK3CB, TMEM97, UBE4A, SETD5, CREB3L2, KIF1B, DTL, USF3, AGFG1, CCDC186, ZNF320, CLCN3, MKLN1, RNF170, ATRN, EP400, P2RY1, ZNF12, C15orf40, HAUS5, GNAI1, NFASC, ZNF605, SLC6A15, PHF20L1, CALD1, TXLNG, ICE1, SMAD2, GPD2, KAT6B, TMEFF1, SF3A3, COMMD3, LONRF2, EPHB2, PPFIBP1, MYCBP2, PJA1, SMG8, NKX6-1, BCLAF1, XRCC5, PRKACB, NT5DC1, CDC50A, SLC60A2, COMMD3-BMI1, PI15, DGCR2, MMADHC, SMCHD1, GINM1, ERCC6L2, DYRK2, ORC4, HIPK1, DENND2B, C1GALT1C1, LONP2, NUCKS1, HEG1, STARD13, MRPL57, GRHL2, JMY, DCAF11, LAMP3, PIK3R2, ATMIN, SEMA4B, GARRE1, LNPEP, TLCD3A, ZNF813, CCND2, TFF3, PSMC2, NFIB, MND1, HSPA4L, UBE3C, ZNF37A, EYA4, ZNF608, HSD17B12, ARFGEF2, RAB8A, SBNO1, ZHX3, SYS1, PLEKHA5, HERC3, DENND11, LSM1, TEAD3, KLHL8, PLEKHB2, ZHX2, EID1, DBT, NBPF3, EPB41, ANKRD27, VCL, FNIP1, PPP1R3B, DSTYK, FBXO3, CPEB1, RASGRP1, MALT1, SHC1, CABIN1, DUSP9, DCP2, FNDC3A, SYNGAP1, FLVCR2, STAU2, LPIN3, EIF1AD, IGFBP4, STAU1, CERS5, BIRC6, RAB3GAP2, NBEA, MAP1LC3B, MOCS3, ZNF236, NDRG3, BMERB1, GOLPH3L, FAM111A, CTDP1, DMXL2, ZNF718, CPNE8, ADAM10, VPS13D, WDFY3, C21orf91, IRF2BP2, KPNA1, IRS1, TAF4B, GTPBP10, SPSB4, DSC2, RAB5B, B3GALNT1, COG3, KCTD3, SH3BGRL2, CRTC2, IVNS1ABP, AEN, TXNL1, TNRC6A, MR1, MKNK2, GLCE, XPR1, MAGEH1, RAP2B, EEPD1, ACVR2B, ARHGAP35, METAP2, SEMA3A, EHD3, GOLGA8B, DEGS1, PPP2R2C, GLI3, SCAF8, COL18A1, DCUN1D1, KIF5C, SACS, TRIM14, NFXL1, SSH2, CDC25B, NDUFB6, DEPDC1, SPART, POLE4, ASAP1, NAIF1, SOAT1, SEC22B, PANK1, TNKS, BNIP2, LRRC58, TCAIM, TCF3, STAT2, EIF1, CLGN, CASP7, ZC3H4, HS6ST3, C5orf15, G3BP2, SFMBT1, PPP1R12B, KLF6, RUNX1, KDM4C, MIEF1, BTBD10, SLC11A2, LPGAT1, EBF3, GAS6, RAB33B, STK35, SNX13, TOMM5, TOGARAM1, SEC23A, DVL3, JAZF1, BRD10, MINDY2, PTPRJ, WIPI2, MSANTD4, MEAF6, RNF213, ARL4D, PDS5A, LACC1, B3GALT6, ELOVL4, PEX13, CNN3, PLEKHA1, HEXB, ZNF549, KDM5A, SMC2, WDR26, NFYB, METTL15, METTL21A, TTC39C, RORC, CAT, SNX24, SUV39H1, MACIR, ROCK1, RCBTB1, ARPC1A, TET3, AKIRIN1, H1-0, RAN, SLC5A3, DAG1, HADH, UBXN8, SUPT16H, IQGAP2, ZNF780B, MPZL2, VOPP1, B4GALT6, SEC24A, ERGIC1, GPRC5A, TTC3, FOXN3, CRACD, RHOBTB3, AAGAB, RDH14, SPTLC1, LARP4, FBN1, RHOBTB2, ZKSCAN8, ANP32A, RWDD2B, CEBPA, TWSG1, TLE3, ZBTB46, SIRPA, UGCG, SLC25A32, PAX3, STARD3NL, BPNT2, TRMT5, KDELR2, ZBTB21, PPM1A, UBA6, TRMT10A, ADI1, PPIE, PPTC7, STC2, WASHC4, CIAPIN1, TIMP3, LRCH2, CCZ1B, ALAS1, ATOSA, GOLGA3, PRKAA2, SRSF8, ARRDC4, TRPS1, IFT81, NEUROD1, RANBP6, SPG11, TSC1, ITGB1, VCPKMT, LTAP1, XPNPEP3, FAM168B, MFSD6, MTPN, ZNF585A, MAP3K2, DAZL, TXNRD1, VPS13B, ISOC1, EPC2, RBFOX1, PHAF1, APOL1, ATP5MF, ULK3, RNF144B, TAB3, TMEM248, PHKA1, TSC22D1, UBQLN4, LPP, SH3GLB1, APAF1, LARP1B, FRMD6, IRF8, TRUB1, XPO1, WSB1, SLF1, COPRS, TANK, EHBP1, PCGF5, ZNF275, LAMP1, ATXN7L1, EPB41L1, SEC23IP, DCAF16, PXN, MPV17L, STC1, DOCK5, ESS2, FBXL3, CENPQ, ATP2B4, NPR3, FNBP4, SRPK1, DRP2, KLHL24, CYB5B, LCP1, ZNF81, DENND5B, PPP6R3, PLEKHF2, KMT2A, SLC38A1, CNOT6, ZNF264, DGCR8, PRKAA1, TRIAP1, BMP2K, PPP3CB, RAB2A, CMTM6, SPAST, ROBO2, SLC25A46, XRN1, MGAT4A, RGL1, ZMYM3, LITAF, STK17B, SPHK2, AP1S2, SIGMAR1, MAGI2, GNA12, WDR44, GPALPP1, ZNF468, EAPP, FBXO28, RAB31, TRMT13, MME, ZNF707, RTL8B, KBTBD7, EFCAB14, PPP1R8, XIAP, FAR1, SLC15A4, PRMT2, SRSF2, POGLUT3, NOLC1, PHF5A, SYNJ1, TSEN15, DHFR, ZNF564, ADCY6, LHFPL2, ERBB4, ZSCAN22, SOCS6, GFOD1, TFEC, CLOCK, SMARCE1, AKT3, SPECC1L, CCZ1, COL4A1, COQ5, CASP2, WDR82, MAL2, TAOK3, NAV1, FNDC1, KIF2A, TPM4, CACTIN, ZNF182, OSTC, TET2, APBB2, DCAF1, RNF19A, TBC1D2B, CASD1, ALG10B, DIAPH3, THAP1, CAPN2, KIAA0232, POLM, ANKRD50, SH3BP5, NNT, DNAJB14, TRMT6, PAPSS2, CEP63, PABIR1, DHX33, NBPF15, TNIK, CRYBG1, ITM2B, CPNE3, ADRA2A, SPRED1, MERTK, CYBRD1, GRHL1, CASP3, MGA, RASSF8, SAMD8, UBLCP1, RPAP2, CSRNP3, KHK, STK38L, PRR15L, ITSN1, PCDH10, PBRM1, SHANK2, PRPF3, NSD1, ABHD2, PBX1, SCAP, IPPK, CREB1, RFK, TAOK1, TBC1D22B, CEP135, RER1, OTUD4, SLC4A7, OXSR1, ZNF544, VKORC1, DACH1, CHMP5, ABHD13, ZNF280C, PRPS2, DAB2IP, LMLN, ACBD3, SPRY4, TMEM192, PEA15, TLCD4, PARP14, PIP5K1A, SPOCK1, MTMR3, SEMA3C, NOTCH2, STAMBP, SCAF11, ZNF695, CTTNBP2NL, ANGEL2, FERRY3, DDX19A, KRT80, ABAT, PCNX4, APPBP2, ZMAT2, FNDC3B, PDPR, MSI2, CREBRF, EPHA5, PCDHB13, PFN1, MYH11, BTBD9, SLC7A2, MTMR6, ZNF789, SAMD12, TGOLN2, EIF2AK2, ATP8B2, ADAMTS20, NUDT21, HOXA13, GCLM, MED13, GMPS, CUX1, MTMR12, FGF2, HSP90AA1, EMC2, MCPH1, SDC2, AHR, SLC7A11, TTL, ATP2A3, CPOX, BCAT1, IKZF2, TAF5L, CENPH, ZNF273, STX3, NBEAL1, PRSS23, GLS2, PPP1CB, ELOVL7, ERBB3, GCNT1, LLPH, SETD7, GOLT1A, RFXAP, NEIL3, MTURN, THAP6, CD109, RBFOX2, VAMP2, LRIG3, LIFR, MEX3A, CLDN12, IREB2, EXT1, NAAA, SPRED2, BACH2, ENAH, ACVR1B, EFR3A, PRUNE1, CDC14A, POU3F2, ATXN7L3B, PRRC2C, EIF1AX, HPS4, SKA2, EPG5, DIDO1, SUZ12, ATP2B1, PARPBP, RAB11FIP1, GALNT1, ZNF766, GGA2, RTN4, ESCO1, CNST, JRK, UBE2V1, BARD1, CDC7, GFRA1, ARL4C, PSMA7, CEP44, TENM1, TASOR, ZSCAN12, GPATCH2, TATDN2, RC3H1, C18orf21, LEF1, MLX, TRAPPC6B, CDK6, ATP1B1, CPEB3, USP38, PIGT, KATNAL1, GCLC, PPARA, ZNF141, MPZL1, ATXN10, GMPR2, ANXA7, RLIG1, SSR3, DEPDC5, ZBTB11, HSDL1, HASPIN, PAPPA, IQSEC1, IRAK4, RAB5A, UBTD1, SMC6, STX7, WDR48, NFIA, UQCC6, MYO9A, FAM117B, ATRNL1, GALNT13, ZNF470, JPH3, OR51E2, PHF19, IPO8, MSANTD3-TMEFF1, SEC22A, MYH10, PBX3, ZC3H6, ZNF221, TIMM10B, UBE2A, IRF2BPL, THAP9, OSGIN2, ARHGEF12, PIGN, TRIOBP, FOXP1, TMTC3, TBL1X, KPNA4, RBM25, ZNF510, PLCB4, TRIM33, SERP1, TCF4, RAB11FIP2, ARPC5, OTULIN, ADO, EMP1, NRXN3, PTHLH, CXCL2, ST8SIA6, LPIN1, YBX1, CADM1, REV1, TBC1D23, MOB1B, ZNF527, RHOT1, BTAF1, MBLAC2, CPM, SCFD1, ZFP14, LATS2, NKAPD1, HSDL2, NEDD4, ESR1, ZMYND11, TADA1, EDIL3, FUT4, ZFYVE16, SDC3, FAM110C, ATXN3, MTAP, KPNA5, PYGO2, MCM8, PRP4K, SLC46A3, ZNF823, PTPMT1, RNH1, GALNT7, SUSD3, BAIAP3, CYP2U1, SPG21, ZNF623, NAA11, STAM2, HNRNPA2B1, TOR2A, UNKL, RAP2A, MRS2, RBAK, AFF1, HTT, RALBP1, AREL1, CD200R1, KLHL26, TSHZ1, ACER3, PCF11, ZDHHC18, KCTD11, TNRC6B, SMAD4, IMPA1, PCIF1, SORBS2, GOLT1B, MRPL50, RAI14, CNN2, AP1AR, RTL6, BACH1, DPY19L3, NBPF12, TIAM1, LRP6, DCAF8, PSMG2, RPSA, ACTR10, PTAR1, ERI2, KLF15, OAS3, PLAGL2, AP3D1, SYNE3, ERG, ZDHHC23, CDKN1B, RUMY1, OSTM1, SUPT7L, OSBP2, NDST3, PGAM1, EPM2AIP1, NIBAN1, ATL3, MYLIP, GPBP1, NDFIP2, STK17A, SORBS3, SLC35A3, SRXN1, ENPP4, CUL5, AP4S1, GPR137C, CYP24A1, MMS22L, EZH1, ZPR1, ENOSF1, DEPTOR, KIF20B, ZNF525, PHLPP2, CD2AP, DHX8, CAP2, CROT, PCBD2, CIPC, GAB2, UBE2N, CAV2, PHLDB2, MAP4K4, GCC1, ZFC3H1, SHISA9, DPH3, IKZF1, TNFRSF19, MDGA2, RAB11A, PJA2, TBC1D14, ZNF646, FBXO45, ZFHX3, PHC3, TEX15, PSD3, ACACA, NOM1, DGKE, RAB10, PGM2L1, POLR3B, PITPNA, ACADM, YPEL2, HOXA10, NECTIN4, SEMA3D, ZNF138, ABRACL, DMXL1, KRAS, NF1, TGDS, VHL, SGMS2, NFKBIZ, DENND2D, MIMS2, CCL22, IGF2, TPM1, USO1, MAP1B, SYNPO, HNRNPA3, SLC7A1, TMEM38B, MCCC2, AMMECR1, GUCY1A1, CCDC120, IQSEC2, CPLX2, UBE2G2, CACYBP, KANK2, KLHL42, FBXW2, SLC15A2, RPS23, UBL4A, ACOX1, PTGS2, NUFIP2, UFM1, TTLL4, MITF, GPBP1L1, NID1, SLC41A2, GYG1, CHD7, PLIN3, CHMP7, UBP1, EDA2R, RHOQ, STRN, SLC1A3, SLC25A15, FYCO1, G2E3, SLC35B4, BTBD7, MMP1, ACTG1, GDAP2, CAP1, RAPGEF6, ZNF850, PEAK1, STRBP, SLC71A2, GNB4, ZC3H11A, HAS2, MAP2K1, NTM, FAM13B, HOXC5, SLC49A4, RUNX2, PHACTR2, SPATA18, AFDN, MIDEAS, FLRT3, DICER1, FOXJ3, MXD4, ARHGAP19, GCH1, CHRAC1, PPP3CA, MON2, VIM, VPS53, FOXP2, ZNF202, SPIN3, PANX2, NIPA1, SYNJ2BP, TRIO, CPSF6, RPL31, PPP2R5C, BRCC3, GOLGA2, GNG12, NAA15, ZYG11B, ATG7, HDAC2, PTGR3, MACROD2, ENOX2, ZNF140, CCNH, PLCXD2, PRUNE2, PHF20, XRCC3, PDE3B, C1orf21, AZIN1, HMG20A, YIPF2, HACE1, PPP1R15B, PDCD6, PHTF2, FAABTP, HSPA13, BMPR2, RAVER2, DPY19L1, RCOR1, PELI2, GFPT1, DNAJC27, TMEM47, TECPR2, ARF4, AHCYL1, ZBTB38, TCEA1, TUBB6, USP15, GAN, NOVA2, PEDS1-UBE2V1, PLEKHA7, ATP1B2, PKN2, UNC119, PPCS, HSPA14, AGTPBP1, SNAP29, MTX3, MAPK8IP3, SEMA6D, PISD, SEC24C, BCL2L13, IGFBP7, PM20D2, MEMO1, SNX17, TMEM45B, AGPAT5, UBN2, KBTBD6, CYB5R3, TBC1D9, GDE1, METAP1, PLPP6, UBE2B, FANCD2, CDC25A, COQ10B, DNAJC24, ST7, ELOVL5, MTDH, CRIPT
Column: Table_3.XLSX-miR-190a-geneName
Caption: 3B, correlated with EMT (Figure 4A) and had a conservative target binding to NR2F1-AS1 (**Supplementary Table 3**)  Click here for additional data file

Paper: PMC8569557 (part 1 of 2)
